Gene lists read by software from the paper's tables and supplementary files (Rummagene). Names were converted to human gene symbols, whatever the organism studied; row order is not kept.

Genes (28): CITED2 MFSD12 FHL1 VAV2 LMNB2 SLC1A5 PLOD3 TYMP FKBP10 PARP14 MET KLF4 GPRC5A GPX3 MTHFD2 SOX4 BOP1 PLXNA3 LPCAT1 PER1 KPNA2 SOX9 RAP1A KAT2B GSN DKC1 CDC25B CHD7
Column: fgene-12-679612.nxml--Unnamed_1
Caption: information amount corresponding to the orange region were identified as PmBs for further study (**Table 2**)  The identified PmBs and their total information amountPMEPA1DNMT1MFHAS1IRAK1TIMP1RCC2SLC12A7IFI6BGNGTPBP4RUNX1MXI1TMEM63APDCD11METTL7AATP5PFUBL3HELZ2SLC25A4ARFGEF3NCAPD2ENTPD6CADTHEM6MKI67PINK1SH3KBP1

Genes (27): RCC2 MXI1 BGN TMEM63A ENTPD6 SLC12A7 RUNX1 ATP5PF NCAPD2 CAD HELZ2 IFI6 SH3KBP1 PDCD11 DNMT1 MKI67 SLC25A4 PINK1 GTPBP4 ARFGEF3 TIMP1 IRAK1 PMEPA1 UBL3 TMT1A MFHAS1 THEM6
Column: fgene-12-679612.nxml--Unnamed_5

Paper: PMC8354214
